Paper: PMC13804269
Gene lists read by software from the paper's tables and supplementary files (Rummagene). Names were converted to human gene symbols, whatever the organism studied; row order is not kept.

Column: v1.xml-Table_2-Gene_Symbol
Genes (5): ALPL BGLAP COL1A1 RUNX2 SPP1

Column: v1.xml-Table_3-Gene
Genes (6): ALPL BGLAP COL1A1 GAPDH RUNX2 SPP1
